Gene lists read by software from the paper's tables and supplementary files (Rummagene). Names were converted to human gene symbols, whatever the organism studied; row order is not kept.

Genes (1914): SEMA3F CHAF1B OTOP2 ADCY10 LRRC37A2 NAP1L4 CSNK2A2 DST TOP6BL RPS6KB2 WNT2B PLA2G3 TRPT1 RARS1 TSR1 SNRPD2 NEK8 NRIP1 WDR46 HOXB13 CELSR3 RFLNA GIP SCFD2 SBF2 PARPBP PLPBP PLPPR3 XRCC3 PRKAR2A CDK6 GJC1 PPTC7 COQ3 LDHAL6A SDF2 ZIC2 COL8A1 RHOD WFDC3 CAGE1 PRMT7 RIN1 FYB1 EVI2A RBM5 SGSM2 ZNF827 CMSS1 RDH14 STRBP TXNRD2 BMERB1 STX2 HCN3 XRN2 CABP4 PMPCA ZNF696 TMEM134 RRS1 RD3 ZNF575 KIAA1755 TIMM23 KANSL1 SMTN NOG CYREN DHX38 PRAC2 ZSWIM4 LILRB5 BRD8 LETM2 AGTR1 DSCC1 SRCAP MCTS2 SLC5A5 LRTM1 RBM47 IFNA1 HLA-DQB1 CEP250 LAMB2 MAX NCOA4 STAT5A BNC2 GSTM1 NFS1 PTPN11 FAM222A RPL23A TTC6 PDCL ERLIN1 PSMB5 KIF20A RASL11B ARHGAP33 WBP2 SPAG5 PDZD7 TNP1 PTPN1 FAM135A TNPO3 POLR3B STH NSD3 MRPL1 SCAMP3 H1-4 ACSBG1 TESK1 HDAC3 NINJ2 RAB3IL1 GPX1 CHST10 ZNF16 BMAL1 GPC2 ADAM11 GRN RELL2 SH3PXD2A ARL17A CAPN7 RNF4 ANKS1A IFT70B CES1 FDPS KCNS3 ATXN7 DOC2A CERS1 PMVK HSPA1L LETMD1 FERMT3 ZBTB44 ASB2 OR1K1 CFAP20 TRIM28 GPD2 NMB NDUFS3 PAX9 TUBAL3 FAT3 HLA-DMB TLR2 CCDC197 NCR3 MICOS10-NBL1 ZDHHC24 ARHGAP28 PRDM5 SEPTIN1 CACNA2D3 WWTR1 H1-0 RFX4 ZNF517 LPAR1 SMIM13 UST CCDC77 CAMKV MARCKS PIK3C2B R3HCC1L DMPK P2RX7 JCAD DPF2 TOP1MT DALRD3 DCST1 FAM120B ASB13 NASP PPP1R13B ACTL6B SRP14 RPL6 BAD OLFML2A KAT8 HPS3 JAK3 REXO1 FADS1 PKD2 GOLT1A UQCC1 PAX1 BRME1 CEBPG HOXC8 CNIH2 MUTYH IP6K1 AKT3 SPIRE2 SCUBE3 RABGAP1 HOXC9 LSM2 RRAGA GPIHBP1 SLC25A39 C14orf93 CCDC12 SLC6A13 ALDH3A1 CENPV AGMO COL14A1 FASLG TRNAU1AP TCF7L2 PTPRM COX6B1 KMT2B PF4V1 PLEKHA6 PRDX5 ADAMTSL1 PLCD4 PCYOX1 MMAB MOXD1 SLF2 TAL1 WASHC3 TMEM116 C1GALT1C1L PRSS16 GON4L USP14 FTO ZMAT4 CLEC3A SETD7 CFAP99 TLCD3B COL11A1 BRD2 STN1 HOXA1 CYP26A1 CRHR1 GAL NUP43 FCF1 SMIM21 OPLAH EXOSC4 CAPN3 SH2D7 PPP1R7 GLB1 ILRUN SH3GL3 DYNLT5 FAM171A2 CARNS1 GPR25 CLDN23 GLUD1 IP6K2 PRRG2 ZBTB20 C3orf62 HEXIM2 SH3BP1 SH2B3 DBNL KCP ANKRD54 H2BC8 WTAP AZU1 APEH CKS1B MFGE8 TRAFD1 NLN DYNC1I1 GALR3 HOOK3 SPACA6 BPNT1 ZNRF1 JPH1 NET1 H3C8 CUX1 TAF2 PGAM2 LTB PHOX2B CTSO RET URM1 MNMIP1 PRRT1 DCAF6 TPP1 BAG1 TMEM140 NIBAN3 SLC25A37 GNRH2 EIF3A SESN2 NR1H4 GSTM2 MTCH2 STK36 INPP5J BCL2 PRKCD FZD2 PSD CBX1 FAM53B GIT1 RP1L1 BOD1 B4GAT1 CCDC80 HOXB2 AOPEP SEMA4G GGT1 NOP58 TERF2 ACYP1 CWC27 ITCH DSN1 SIDT2 PRRC2A ZBTB16 REM2 HAUS4 RAD18 PRTN3 SIX5 CLDN14 FOXC1 HLA-DRB1 ANKS3 ZNF768 AIP SMARCD1 EIF2AK4 PPP6R3 YY1AP1 IFNA2 UNG ZNF423 LFNG MTHFD1L ADAMTS15 NR5A1 STIM2 LIMCH1 RREB1 NPAS4 GOLGB1 CYP11B1 TRIM73 MSTO1 MRPS5 WFDC6 VAV2 LOC112694756 PIGG ZNF169 PKD1 VPS39 ADGRD2 AZGP1 PCIF1 HOXC4 RELN EDEM2 CREB5 LDHC NUP37 RNF150 PSMD6 CCDC43 HPCA ZBTB7B SPDYE3 KCNK4 DLL1 TMEM87A ZNF335 ACY3 COL11A2 ELANE HBEGF MFHAS1 SMIM40 HSPB1 MRPL42 TG HLA-DMA DPH1 PDE11A CD27 HM13 FAM222B SHC1 GSTP1 RBM42 SLC75A1 TOLLIP AIG1 GSTM3 CHD9 CYSTM1 TMT1A OR13C8 MUC13 ZXDC AAK1 DGKB ENTREP3 USP19 PRDX1 PRR36 PCOLCE EVI5 HOXD4 ATXN7L3 KDSR SLC12A5 ARAP3 TIPRL STRN3 AFG1L ZBTB32 NUTM2F CYP27A1 KLHL9 NCKIPSD C1QL1 HOXB6 L3MBTL3 ILDR1 SMPD2 ELAPOR2 ARHGAP27 SEC14L3 LARP4 LTA MEX3A SLA MYL2 RNF157 DNAJC11 PHF12 WNT6 MAPT OR13C3 C2orf92 PROCR ANO7 LIN37 HOXB3 MRPL11 LIN7A FGFR1 SSR1 PRMT5 PPL SUPT3H ZFR AGFG2 APLNR CACFD1 ACBD4 CYS1 CIC TNR LIPE PTPRCAP ERGIC3 CCDC63 CCDC18 ADAM15 DPCD SNX11 RAB2B ZNF7 SLC4A9 SLFN5 FCGRT PNPO RIT1 PPP4R4 ERCC3 MED23 PDXP SIX2 HARS1 TWNK RAVER1 TXNDC5 SLC9A3 NUDT4 TAF10 LIMD1 SKIC2 RNASE10 H3C4 MYH7B CPNE1 SLC29A2 PPP1R14B CLEC19A CTSA ALX1 ACTR1A ERF CYP11B2 ARL17B MED18 SP140L STAU2 HAUS5 ASIC1 INSR VEGFB TMEM273 UNK DYNC2LI1 TBX10 MAPKAPK5 SSBP2 FBXL15 RAB1A UNC119 GPSM1 STARD7 SPINT3 PINLYP PDCD2L SETBP1 KIF6 OR13F1 CALML3 MVB12B ZNF721 HLX EPB42 ATG14 WDFY4 SPATA25 ZNF260 NCOA6 CORO1B MYO1D CIB2 PLCD3 USB1 POLA2 WARS2 ATP1B2 NR6A1 TAOK2 PPDPF H4C5 FDX2 MTNR1B SENP7 TMCC2 ALG9 ARFIP2 WWOX SOWAHB GDPD3 SIGLEC12 CDCP1 CCR3 SH3BP2 HOXB7 THOC1 FURIN NUDT22 TRAPPC14 HLA-DRA RAET1E PNO1 SPPL2C RAD51B PILRA HOXD8 OVCA2 PTHLH NUDT8 TMC5 PRR12 LYPLAL1 FHOD3 NMT1 CCDC71L TMEM258 PDZRN3 RAB34 EPPIN-WFDC6 ATG7 CELF1 SMUG1 FFAR3 C1orf226 KIRREL2 TXNL4B CKB MROH1 LRP10 SPI1 WFDC10B RNF212 ARIH2 ASB16 FKBPL FGD2 SURF1 KATNA1 GRK4 AFF1 FER1L6 C4orf36 CDKN2B CYP21A2 GPR156 ARHGEF2 HOXD1 MIOS PTPRJ TMEM54 SOX2 DIPK1A LARP6 IFNA17 APBB3 RBM12 AQP6 RBBP5 FNBP4 MFAP3L CRIM1 SOCS5 COTL1 COL6A2 GALNT13 STX6 MYL7 HOXB4 RSPH6A INS ABCG2 SRRD TLR1 GCC2 MIER3 PHOSPHO2 SH2D1B ETAA1 CHST6 CXCL6 DOCK5 OXTR H2BC9 LRP11 SRRT MCPH1 ZNF487 RPL18A PARD6G LRPAP1 DLL3 BAZ2B AGBL2 PM20D1 PCDHA6 COMT H3C7 CSPG4 SPTLC1 ANKRD16 PIGS LRCH4 TGM7 SPOP HOXB8 TLCD1 TTC28 KIAA1614 PYROXD2 DBF4B AQP3 POP1 G6PC3 CDK17 FBN2 SETD4 FUT2 DGAT1 DYM RACGAP1 HOXA5 GSTM4 BICDL2 IGFLR1 HDDC2 ZCWPW1 TPO PPWD1 FOXA3 ACP1 HEBP1 PLTP C1orf202 SIX6 ROPN1L NOP14 FOXA1 RER1 GANC RPL8 EPHA3 MSX1 GSK3A TCF25 GDE1 ARK2C RCN3 CIMIP7 IFT43 FBF1 MCC FCHSD1 CDKN2A TSC22D4 OSR1 BTRC FIBP ARHGAP20 SOX11 CALCRL GNB2 CATSPERZ OR4C5 YIF1A CITED2 ADRA2B WDR73 ALDOC THSD4 MARCHF8 INPP5E SPATS2L SELENOM EIF6 COL21A1 HAUS8 ARID5B RCC1 DNHD1 GFAP SPRY2 ZNF747 LNX1 SWAP70 SFRP2 PCSK7 CDC42BPA YWHAE FAM184A NDUFAF3 RHOA RABEPK TNF POP7 ATXN2 USP35 B3GALT4 CCDC71 TBC1D10C ZC3H11B DDX49 RBM39 BRAT1 FAM114A1 NFAT5 ZSCAN10 RC3H2 DDHD2 RTN4RL1 TMTC2 CNBD2 ZFYVE28 HLA-B RPA3 FMNL2 NIPAL2 ATP6V1G2 CCHCR1 GAL3ST1 EGR2 PPP1R9B MYMK DCAF7 FAM170B GDF1 HOXD9 IQCB1 CCDC171 C16orf95 CTTNBP2NL HTR3D ZFP41 VAT1L MTCL2 LDHD ASH2L ITGA2B ZFTA TMED5 POM121 SHARPIN EPB41L4A AGPS TMCO4 MYBPC3 PPP4C MRPL51 CLK2 MXD4 ACTR1B RIMS2 TNFRSF9 KLC1 MGAT4C NYAP1 EPDR1 TFR2 DRAXIN MRPL13 TLR6 TRARG1 HNRNPA3 RAB1B LSM1 AGBL3 NOL12 KLC2 TNXB HAUS2 SMAD5 NUTM2A PHF20L1 ABLIM2 BRMS1 TRMT61B DCAKD NSF H4C8 SNF8 TACC3 MPP2 LTBP2 TOX4 ULBP2 UBE2N GPAA1 CCDC34 ANGPT2 SH3PXD2B AJUBA INKA1 WDR86 WFDC2 CXCL12 ALDOA HIVEP2 PDLIM4 ST7L CCDC88B ZDHHC11 SLC6A12 MISP HOXA3 CUEDC2 POU2AF3 ELK3 P4HTM DNAAF19 C2orf69 ITIH5 PCNP MEGF8 CCDC124 CDS1 ADCY5 CYTH1 LIMA1 COPZ2 C20orf173 TMEM62 DDX39B ERP29 CENPK H2BC10 ZNF490 SLC39A13 TGM5 UPF1 SNUPN USP18 DCTN2 CDHR4 TRAIP HOXA2 ENPP1 TTLL6 NUAK2 ENGASE RAPSN ATP5MC1 SRRM3 WHR1 ZNF251 HDAC9 ARHGAP19 PSMC3IP ZAN ZNF106 FOXL1 DNTTIP1 FBXO34 UBE2Z PSMC3 LARS2 DXO ZSWIM1 EFNA4 ACAD10 TRPC7 H4C7 KANK4 GNRH1 HGH1 YPEL3 IFNA14 MSRB3 GCK AGTRAP POM121C FMO4 ABCA10 NUDT7 SPATA32 TRAF4 UFSP1 KCNN1 RPL5 MAP3K2 SLC11A1 SNAPC4 FLOT1 UNC13D SYNGAP1 EFTUD2 SHLD3 RAMACL ORC1 PRKAG3 PTPRQ NFKBIL1 STAR P4HA2 CCDC163 MC1R SPOCK2 AFAP1 TMPPE TMEM151A LINC02210-CRHR1 CRPPA HTR3C MTF2 ALS2 HCN4 CDKN1B FAHD2A MAP1LC3A POFUT4 H4C4 TMEM176A GPATCH8 SIX3 COPB1 EDNRB AADAT RPS6KA4 TCF4 ZBTB24 EFCAB7 QPCTL RGL2 SGCA PLIN2 DCST2 DOK5 DLGAP5 PRAC1 ADAM10 NAPEPLD GMNC PLEKHH2 FIMP1 EMP2 PLA1A MTX2 RAET1G TENM2 TMUB2 DIP2B NMNAT3 HLA-A SP2 SOX7 MAP3K14 SAXO2 CD86 COIL PLCH2 WWC1 CNNM2 VPS35L SMG6 NBL1 NKIRAS1 IFNA21 ZNF213 ZNF438 ICAM3 VAMP1 POLM EVA1B KCTD9 TMTC4 LEMD3 LDHA GGT7 TCF12 TRPS1 VGLL4 SRR TMPRSS12 GIGYF1 SNX19 KIF14 PPIL6 ERGIC1 ZNF318 MYL12A LAYN ATP6V0E2 HMCN1 TEFM RASSF1 ZBTB9 PPIL4 CYC1 SUFU LATS1 FKBP9 COX14 GPR152 RHPN1 TAB2 SCRT1 CXCL17 SNAP23 TRIM35 SYNJ2 KIF21B PRSS54 MTG2 RDH8 SPAG4 TBX18 GAPDH FGA CDIN1 ZBTB26 ZBTB12 SNED1 MYPOP IFNA16 AP1G1 PSORS1C1 MCM9 MOSPD3 RTN4RL2 MAP4K4 SH3YL1 SERINC1 NALF1 PPP1R35 DRGX EMILIN2 TAPBPL HOXB1 TGFA MST1R GCA MSH5 POLL MRFAP1L1 LENEP RNF123 FOLH1 CFAP263 GPC5 EPO WIPF1 CAMK2G SEC14L4 SMIM32 EIF4A2 WNT5A LAMC2 ROMO1 RBM23 ADAMTS13 SPAG7 DENND2A CHST8 ROR2 PLAU SMIM7 RASGEF1A PTGR3 PHACTR4 RAD9A TRPC4AP MDFI SPINK4 ABCA5 TUSC2 PSRC1 HERC5 SPECC1 L1TD1 SGSH NME5 NF1 EPPIN MMRN1 MRPS26 ELF1 MRPL43 TRIP6 STRN MTMR12 MAL MCCD1 FBXW4 GTF2IRD2 NAA40 ACTR2 RAN CPAMD8 OR6P1 ERLN ADAMTS8 TMEM129 STK25 LRRC57 QARS1 LGALS1 CHMP5 SPRED2 COL5A3 OR2H2 FOXC2 ZNF549 MST1 SGIP1 FAM186A SPACDR MDGA1 DAXX H3-3B CNGB1 RFC4 TAF1L IDH3A FOXO3 ZBTB38 LAMTOR4 BEND5 FRYL ACSS2 KLF11 ALDH1A2 STARD5 USH1G KIFC1 MAIP1 BTBD8 NCOA5 SACK1C CERS5 CD164 C11orf86 CCDC170 EYA4 HOXC6 ZNF709 ZNF34 NKX2-2 C1QTNF4 GPD1 UPK1A ZNF205 NSD2 FEN1 CTCFL MEIS2 SCAND1 IGF1 TTC19 HPR H2AC8 TCP11 STKLD1 ASF1A OTUB1 HSD17B7 NFATC4 PURB NOSIP TRAF2 LRRC75B AEBP1 SLC28A1 PRRG4 EMC1 ZAP70 NCOA7 RIPOR2 SLC25A21 STK32C MICAL1 ZNF443 ID1 PHETA1 FBXO31 NFE2 PFKFB2 KIZ ADGRA2 PPP1CA LRRC49 IRF3 SDHAF4 EVI2B USH2A NLK NAIF1 BTNL2 IRF2BP1 LOC128092246 OMG PLEKHM1 OR13C4 GDF5 FADS2 TNKS DTNB BCL9 VIT PTPRT PKDCC SOX9 HOXB5 HOXB9 PSORS1C2 SGTB ZSCAN2 PLPP5 PYGO2 RBM6 NPHS1 CARD9 WDR6 LOC128031835 TYRP1 PRG3 SEMA3C HIGD1B WDR19 GREB1 KNOP1 HNRNPA1 CR2 DYNLRB1 SERINC5 SBK3 SARAF GBX2 SEMA6C PPM1B CCR1 OPTC NDUFV1 IFNA6 STYXL1 UBA7 PCDHA9 ARHGEF3 HOMEZ C10orf71 SPMIP8 SLBP MICALL1 TM4SF4 NAA80 TBL1XR1 NAV3 CHST3 ST14 ZSCAN5A RBFA HEXIM1 PRAG1 LAMC1 GCAT MON1A UBN2 PURA EDEM3 PDIA5 ADM MEPCE HTR6 PSENEN ALOX5 KHDC4 EFNA4-EFNA3 SLC13A1 PLEKHA1 SOCS2 TRIM9 AMIGO3 METTL3 TRMT10C TRIOBP SPRED1 NCAPD2 SPP1 SLITRK5 ZBTB7C PROX2 PCCB IGFL4 SYMPK HDAC5 TRMT112 CEACAM1 ASTN2 OCEL1 HINT1 H2BC5 PEX10 MMP24-AS1-EDEM2 SMCHD1 C1QTNF1 C6orf15 PPIA ARMH3 KCNN3 SLC52A2 LRP4 ALPK3 PPARG CCR6 HAPLN3 PPT2 U2AF1L4 ZNF226 LY6G5C BRD3OS KBTBD4 MAP3K1 ZNF319 HCN1 ZSWIM3 OXT BRD3 USP37 UTS2 ERCC6L2 PALD1 SESTD1 CREBL2 TBX6 SSR2 AREL1 LOC128125817 SEMA3A SHLD2 GLI4 POM121L2 TCF19 CFDP1 APOLD1 FZD7 KLHDC8B SLC30A10 ESRRA PITPNM1 ATF6B LOXL4 SLC12A8 ARMC10 USP4 WNT9B RPAP2 CPEB3 SKAP1 FLI1 GPAT3 PCMT1 QSER1 H2AC7 TMEM81 BRI3BP H2BC6 UBALD1 C14orf39 PLXNA2 MMP24OS CASZ1 LRRC37A ZNF862 AKAP10 ACOXL HP RSKR FANCA CCDC33 PLCB3 TMEM117 PSIP1 INAVA SUPT6H FAM167A ASB1 C4B GBA1 TPD52L1 GRM4 RPS18 LGR6 CD248 MMP24 CDK2AP2 RAB11FIP1 PRDM6 VAMP3 BLTP2 ALDH3B2 ZNF526 FLRT1 BACE2 ECPAS THADA HEY2 ERI1 RIMS1 MYO9B EIF3L TMEM131 PROCA1 GSTO2 SLC25A15 NEFL BORCS5 SART1 SLC35D2 GOLGA6L4 IMPDH2 PILRB DOCK7 ASH1L EVI5L ACTN2 ADO SAP25 SALL1 COA8 RNF175 LST1 MEIOSIN MYOM2 NGFR IGF2BP1 H2AZ2 H3C6 TLDC2 MAPK3 FMNL1 PPP1R3E ACHE FBXO22 SNRPD3 MACROD1 SLC12A9 ADAM12 MAP3K5 POU6F1 SLC27A5 NDRG3 EFNA5 DEPTOR BMP6 IFNW1 GTF2H5 TRIM32 POU2F1 CORO1A RAB15 EIF1AD IMP3 NOA1 MED19 NFE2L2 RAB42 POU5F1 TFPI NT5C1B-RDH14 IMPG2 STC1 TPGS2 WNT3 FNDC3B IFNA5 UBTF SLC38A7 ALDH2 MPC2 SYT11 FKBP2 POU2F2 TEX19 PPP3R1 GPR137 FILIP1L LHPP ZFP36L1 ASCL2 GINS3 BMP5 RRP8 SNAPC3 BCAR3 DOCK9 TRIM65 TCP1 GMPPB ZBTB22 WDR41 NTN5 C4A CAMTA1 PKLR TYW5 NBPF11 RPA1 EPHB4 UBQLN4 OR1F1 HERC2 ABO LOC114841035 SCARB2 IGIP DPYSL4 CORO6 GLS HSPA1A TMEM69 DEDD2 GTF2H1 THBS2 PFDN6 ZNF564 IFNA13 BCAT1 FOXP4 LOC128071544 MECOM MORN1 MICB ZFP1 LONP1 COX8A STMN4 TMEM145 ULK2 RXFP4 OTOP3 HIRIP3 IFNA8 LY6H EOMES SEC14L6 CEP128 DMWD GMDS RORB LRIG1 MRPL17 ETV2 NT5C1B GINM1 MAF1 RNF169 COMP GPR19 PDGFRA KIF18B DSTYK FBLN2 DNAJC4 FOXJ1 BCKDHB FAM187A TGM2 FBXO24 MRPL38 PRR19 PMCH MMACHC GPR21 POLD2 LONRF2 SLC8A1 OR5C1 TMEM212 RNF170 ADAMTS6 CMTM3 TRABD2B SLC2A6 ARVCF PEPD PCDHA7 COPE SNX21 HIVEP3 SFRP4 SPATA46 IFT54 PTPMT1 MEIOC IFNA10 MMP9 TENT5B CAPZB ERBB4 MTBP TMCO5A ACAT2 MAGI1 NKX2-8 PTBP1 PMPCB YWHAG TTLL4 JAKMIP3 MKRN1 CXCL1 FOXN1 PASK SBK2 FLAD1 RALGPS1 TIGD3 POU2AF2 SETD9 SAPCD1 AVP EIF2AK2 NANOS3 TBC1D2B STIP1 TRIM8 COMMD5 NMT2 SLC4A1 TRIM23 IFNA4 NUP35 ACOT8 PCK1 LEPROTL1 GARRE1 NTF3 NAA25 PAFAH1B2 HSPA1B NQO1 ZNF250 SLC22A7 IHO1 MIPOL1 NTNG2 CNOT9 ENPP2 IQCK HIC1 INO80E TIMM23B PPP1R15B GSS SLC27A6 RUSC1 SKAP2 MBD6 VCL CCN3 ST6GALNAC3 IRS1 SLK RALGPS2 NEURL2 LZTS2 AK9 VCAN CNFN ADAMTSL3 SERAC1 SPDYE5 PROSER3 CCDC85B C8orf74 EEF1AKMT2 NDNF PMFBP1 ENTR1 ICAM5 TAPBP BCL2L11 SLC15A2 ILK VPS52 PRODH2 MUC3A PER3 TNNC2 GRWD1 MTAP HIGD1C KDM5A DCHS1 MOV10L1 RAB25 GUCD1 NUB1 HRH1 BAG4 C1orf159 CDK5RAP3 RIC8B CALML5 IL32 ZGLP1 UBE2C ATF1 HECTD4 IFT70A TMEM171 MARK3 CUTA LRRC17 EPB41L2 CAPRIN2 CIMAP1C ARG1 YLPM1 PHF20 MARCHF5 GARIN3 SFXN3 FTCDNL1 SVIL ADD1 HSPB6 PHF1 MMP15 MICOS10 CCDC91 EAF2 PKNOX2 HSF1 ERBIN CABP2 TANC1 DAP3 FOXRED1 SRPK2 NUP160 FFAR1 ERC2 MAP1LC3B TRMT61A PROC NFE2L1 BSN SALL2 CCP110 IPO8 VARS1 QKI EGFR MALRD1 LRCH1 SLC43A3 LAMTOR2 HYAL2 GPR161 JAZF1 FBXL13 MTMR2 FBXO46 REXO4 HOXD3 IFNA7 ZNF142 DAZAP2 ATP9A GTSF1 DACT1 PAFAH1B3 MDH2 CDSN TLR10 ZNF592 PRG2 RASA3 HOXC5 CALCOCO2 BLM WNT7A FAM181A SPRTN GIT2 PFDN1 SLC25A20 PDE8B SNX33 FIG4 TBXT CSF1 PRR15L C3orf49 MRI1 MPP4 STRA6 BRF2 HMCN2 GNAZ ANKRD42 TRAPPC13 AIF1 SLC25A26 RPP38 VSTM4 WDR97 BRAP CCNDBP1 AKR1A1 TFIP11 GNPAT FAM180B DNLZ QRICH1 BCR FEZ2 GARIN1B SLC6A1 BMP7 GLCCI1 ITGA9 CRIP3
Column: 41467_2026_77419_MOESM24_ESM.xlsx-Sheet1-Unnamed_1

Genes (85): COX6B1 CDKN2A STMN4 EPHB4 LRIG1 CABP4 FAM170B UQCC1 CFAP20 RIT1 TRIP6 ROR2 LRRC37A2 ALDH2 CCP110 TGFA ZNF34 PLPP5 AIP GSTP1 LIMA1 TRIM35 PDE11A RPS6KB2 SGTB CORO1B DAP3 PTPRCAP SH3PXD2A DDHD2 DLL1 SPTLC1 PPP1R14B CDKN2B MAPT FOXO3 CEP250 CSNK2A2 ZSWIM4 BMP7 FOXP4 PRDM5 WNT3 SYT11 ZBTB32 RPL8 ZNF319 SPPL2C SLC12A9 STK32C NSF LSM1 LRRC37A CACNA2D3 FGFR1 PLEKHM1 SPMIP8 DPYSL4 CRHR1 BAG4 NBL1 HOXD1 MSTO1 SMG6 RPS6KA4 SHLD3 PKD2 NSD3 ARHGAP27 HIVEP3 GDE1 UFSP1 YY1AP1 AGPS MMP15 TRAPPC13 FZD2 ADAMTS8 CCDC88B USB1 SRRT GDF5 CENPK SLC5A5 ADAMTS15
Column: 41467_2026_77419_MOESM26_ESM.xlsx-Sheet1-Unnamed_1

Genes (935): GLI4 KLF11 MAP3K1 ELAPOR2 TLDC2 PFDN1 SNX33 ATG14 TYW5 TMTC2 PKDCC MMP15 RNF123 DPH1 SEMA3C ACP1 RCC1 SETBP1 DCTN2 DCAF6 SNX11 TBX18 SMG6 ARK2C GRN TMEM134 SOX9 VPS39 ACAD10 DOC2A MRPL51 ZSWIM4 BRMS1 MSRB3 PNO1 BCL2L11 GALR3 TMT1A GSTP1 IFNA5 HLA-DRA PTBP1 PM20D1 AGMO THADA ATP5MC1 CCDC91 FAM171A2 WNT2B UBALD1 LTBP2 TNXB SPATA46 SKAP2 U2AF1L4 TMEM212 CPNE1 PHACTR4 AIF1 MAIP1 ATXN7L3 SYNJ2 IFT70B LRTM1 ZNF7 CDHR4 RUSC1 TMEM145 YLPM1 C14orf39 PARPBP SPDYE3 APLNR PIK3C2B HOXB5 BRD2 PPP1R35 CEP128 MFGE8 UST NUDT8 NT5C1B-RDH14 MIPOL1 SENP7 RHPN1 ASH1L FBN2 IGFLR1 PCK1 GFAP DXO MAGI1 POLA2 RAB42 CALML3 DSCC1 PPP1R3E CEP250 EVI2A MCPH1 FTO HMCN2 NFS1 BTRC CYS1 TSC22D4 MPC2 LRRC37A NEK8 CDK2AP2 GANC SHLD2 CYP11B1 CRHR1 TNNC2 FOXL1 ADAMTSL3 NCKIPSD DSN1 SKIC2 IGIP HAUS8 HTR3D ASTN2 NFE2 NCOA4 CDC42BPA BAG4 MED23 PILRB IFT70A PDE8B NSF PRRG2 ZNF318 H1-4 SNAPC3 SARAF TPP1 ZAP70 ADAMTS6 CFAP20 ZBTB44 LARS2 RFX4 HBEGF SOX11 ZBTB32 UBE2C ACHE SPDYE5 EPDR1 RPL6 PRR19 MAF1 IFNA10 VCAN GPR161 WFDC2 PURB UPF1 SNAPC4 HP GPD1 RBM6 CDSN LATS1 CTSA GDF1 MICOS10-NBL1 BTNL2 UBA7 TWNK PALD1 USB1 MDH2 NET1 CNFN FKBPL AK9 CSPG4 ATXN7 PRAG1 PTPMT1 MYL12A SPATA25 SH3PXD2B LIMA1 ZBTB16 IDH3A HECTD4 TEX19 TIGD3 ALDH2 IP6K1 CCDC34 FBXL13 TIMM23B TMEM151A FAM186A BCR TRIM32 SOWAHB GMDS TMEM140 PRMT5 ENGASE CDK6 OVCA2 LETM2 CIC MMP24-AS1-EDEM2 MMP9 LILRB5 SH3GL3 IMP3 PLCB3 COX14 QKI ATG7 FHOD3 GLCCI1 CRIM1 MCTS2 ARHGAP33 CCDC43 RSPH6A EDNRB NEURL2 CCDC88B EIF3A C8orf74 GON4L BPNT1 SLC12A5 MIOS CELF1 SPAG4 PROCA1 EGFR ZNF827 NFE2L1 CCDC171 ARMC10 OTUB1 EMILIN2 ADCY10 NIBAN3 SH2D7 H2BC8 RREB1 MMRN1 SMIM7 ZBTB38 COL8A1 ASH2L ZNF862 GDPD3 TMC5 NLN ANO7 SUPT3H TUSC2 LGALS1 CACFD1 CTCFL SPRED2 ITIH5 VPS35L PPP3R1 ALDH1A2 MIER3 DPF2 L3MBTL3 CD164 FAM53B CUTA MEIOC HIVEP3 FGD2 UFSP1 ZNF319 GPR19 MEGF8 GARIN3 H3C6 PRDM5 PEPD WNT3 SEMA3A CAMTA1 CREB5 DCHS1 PTPRCAP CRIP3 RXFP4 IHO1 YY1AP1 MMP24 TBC1D2B GRWD1 DLGAP5 ZFYVE28 ZNF250 LZTS2 RPL23A MBD6 SPTLC1 JAKMIP3 POU2F2 CAPN3 RPL8 PPWD1 HOXB6 KATNA1 ZBTB9 INS DBF4B CABP4 PCOLCE B4GAT1 ZFP41 CNGB1 DMWD PSENEN NGFR TAF2 PTPRQ AGBL3 UQCC1 HSPB6 HMCN1 DYNLRB1 NR5A1 OSR1 FAM181A CERS1 SLC15A2 ATP9A FAM170B FMNL2 FASLG SLC29A2 IFNA17 HYAL2 GPATCH8 UNC119 SACK1C IFNA21 HDAC9 ADAMTS15 SEC14L4 HOXB4 USP14 SBF2 AEBP1 SLC2A6 BRAP IFNA16 SUPT6H ID1 DEPTOR MECOM DALRD3 RPS6KB2 PSORS1C1 MOSPD3 FOXO3 POLD2 GPC5 ZSWIM1 TRMT112 LOC112694756 ERP29 WASHC3 HOXC5 SH2B3 TNR SETD4 HOXD3 ATF6B WHR1 HOXD1 IPO8 HSPA1B SRRT PTPN11 CEBPG ABCG2 PTPN1 SLC12A8 SLC25A37 INAVA ADAMTS8 SNX21 WDR46 RORB ZBTB12 MICAL1 SYNGAP1 LY6H SLC25A26 ZNF747 FIMP1 UBQLN4 COL14A1 PSORS1C2 ACTL6B ADGRA2 LIPE HPR LINC02210-CRHR1 HSPA1L ZSWIM3 IP6K2 AIP IMPDH2 MON1A P4HTM ZNF423 HOXB3 CDK5RAP3 KIAA1755 QRICH1 WDFY4 PLEKHM1 NDUFS3 BCAR3 LOC114841035 HNRNPA1 POP7 TG HOXD8 NAV3 HOXB13 H2BC5 GLUD1 GPR152 BMERB1 SP140L LRCH1 PLAU SLC12A9 HAUS5 PHF20 NTF3 OMG LIN37 SDF2 PPP1R14B EVI2B DLL1 MED18 MFAP3L ADAM11 ZCWPW1 RAB3IL1 COTL1 CLDN14 SLC5A5 SH3YL1 PKD2 NF1 DIPK1A PRDM6 FOXA3 RAN MYO9B EPHB4 SDHAF4 MARK3 B3GALT4 KDM5A KHDC4 MYMK MYO1D NUP43 COX8A NDUFV1 CNBD2 WDR97 ADAM12 EFTUD2 ICAM3 AKR1A1 GDF5 FCHSD1 SPACA6 TANC1 CFAP263 RAB34 C1orf159 NCAPD2 C10orf71 TFR2 TRIOBP LRRC49 SHLD3 IFNA7 AIG1 LARP4 PDE11A ROR2 TBXT CENPK SMPD2 KANSL1 SGTB ASIC1 RSKR TAF10 PLEKHH2 EVI5L NAA25 PPIL6 KBTBD4 TRIM65 HAUS4 MAPT PCIF1 ZNF517 FLI1 TRNAU1AP OPTC CD248 TRPC7 FNDC3B STIM2 GINM1 SLC25A39 INKA1 SUFU SPMIP8 SPECC1 CLDN23 HLA-DMB HIVEP2 THOC1 PRDX5 ADCY5 ACSBG1 SIX2 PHF1 TRIM23 TMPRSS12 SETD7 PMPCA CMSS1 PMFBP1 TRAF4 TRAPPC13 BAZ2B SRCAP DEDD2 ADAM10 RAVER1 ARHGAP27 FOXC2 HLA-A CAMKV SIX6 MACROD1 IFNA14 TLCD1 FKBP2 LYPLAL1 STH GCAT USP4 ZNF526 CATSPERZ HOXB7 TMEM129 ADM PROC PSIP1 INSR ZNF169 STRA6 SMIM13 AMIGO3 RAB2B ARAP3 PKD1 SLC22A7 HRH1 GDE1 PRR15L SESTD1 HSPB1 ASB2 BMP6 MAP4K4 THSD4 MFHAS1 PIGS CYP21A2 AKT3 ILDR1 ARIH2 HM13 ITGA2B CYC1 DOCK9 PPP1R7 RP1L1 CERS5 HAUS2 TBX10 PHF20L1 PLTP COMMD5 RBM42 C1GALT1C1L RBM12 SLC6A13 FAM222A GBX2 CSNK2A2 TENM2 FILIP1L SH3BP1 LONRF2 ZBTB26 STIP1 ATP1B2 ESRRA PILRA SEMA4G TERF2 ERGIC3 SLBP PAFAH1B3 ITCH ERC2 ARL17B OLFML2A AGPS NOP58 GMPPB HLA-DQB1 POLL HOXC4 QPCTL ZAN TGFA PDZD7 SERAC1 HOXB9 ROMO1 ZNF251 GPR137 SKAP1 MEPCE BMAL1 LOXL4 AFF1 FZD2 SPAG5 H2AC8 OXT TMED5 ACOT8 SLC25A20 ALPK3 NOSIP MMAB FAM135A ADAMTSL1 HSD17B7 SPINT3 MYL7 NCR3 KIF18B GIP LST1 LDHA ILK ZBTB20 CYREN MAPKAPK5 RBM5 TMEM273 NDRG3 DLL3 TBX6 TMEM87A GNB2 ZFP36L1 PTPRJ LRIG1 NT5C1B HTR6 ENTR1 USP37 MST1R LRP11 HIC1 CDKN2B RIN1 YPEL3 TRIP6 FOXP4 C3orf62 TAF1L PLPP5 RPS18 ALDOA TXNDC5 STK32C MSH5 STAU2 DDHD2 RDH14 ACTR2 CIB2 ZBTB7C WTAP C14orf93 FZD7 UBE2Z TMEM54 KMT2B C1orf226 TFPI BCAT1 HOXC6 MRPL43 C11orf86 SPACDR RAPSN CPAMD8 CDKN2A TRAIP KIZ FER1L6 HOMEZ SNAP23 ACOXL ZNF696 ACBD4 AKAP10 CCDC77 STN1 TACC3 CCHCR1 ACTR1A C20orf173 MTMR2 IFNA4 SMARCD1 ATXN2 ATF1 LTB CAPN7 DACT1 HOXD4 ERBB4 ZNF438 SLC28A1 BLTP2 DAP3 TRAFD1 STYXL1 LIMCH1 TLCD3B C2orf69 CCP110 NKX2-2 BMP7 VSTM4 DHX38 PCSK7 PRRG4 PLCD3 RBM39 MICOS10 SLC43A3 SPPL2C IFT43 DMPK FOXA1 ZBTB7B AJUBA CHST3 GCK LRRC57 QARS1 PITPNM1 FAM120B SSR1 FDPS EPHA3 MGAT4C ZNF213 TOP1MT NAA40 DCST2 WNT5A HGH1 DIP2B ANKRD54 GGT1 FNBP4 OR13C4 CIMAP1C CACNA2D3 CORO1B RASL11B ZNF768 PDGFRA SH3PXD2A WWOX HLA-B TUBAL3 LRRC75B DST EPO OR6P1 KDSR PCMT1 TNF CARNS1 TM4SF4 ANKRD42 NBL1 KCNK4 CYP27A1 RPS6KA4 VPS52 PHOX2B MSTO1 HAPLN3 NCOA7 PAX9 RIMS2 SMUG1 PLPPR3 HPCA POLR3B COMT VGLL4 APOLD1 TIMM23 SLC25A21 RELN L1TD1 USP19 FGFR1 MAX HSPA1A GSK3A SNF8 COPZ2 HOXB8 BAD ZSCAN2 CABP2 SETD9 PTPRT FBXO34 PPIA GJC1 VARS1 IFNA8 FAM180B TMEM116 ERI1 RIC8B ETV2 CALCRL PPP1R9B LSM1 PSMD6 WIPF1 OR2H2 PTHLH SVIL FAM187A PRKAR2A PRAC2 RBM23 DAZAP2 UBTF LAMB2 PRAC1 ITGA9 JCAD HCN3 ERF DPYSL4 WDR41 NSD3 DNAAF19 GREB1 ALDOC TPO PRSS54 ERCC3 ERBIN ATP6V0E2 STAR CNOT9 DCAKD ZFR H2AZ2 NLK TRMT61A KCP VEGFB RIT1 NR6A1 DYNC1I1 FBXO46 ZNF34 AFAP1 TNPO3 HIGD1B CARD9 PAX1 CDKN1B CFAP99 PKLR C1QL1 RRP8 H1-0 EGR2 SSR2 NYAP1 STMN4 GIGYF1 ARHGEF2 TTLL4 PDXP MTCL2
Column: 41467_2026_77419_MOESM27_ESM.xlsx-Sheet1-Unnamed_1

Genes (934): OLFML2A TBC1D2B ERI1 ILK AEBP1 SH3YL1 CABP4 VGLL4 PRAC1 FZD7 TAF1L PTPRJ PPP3R1 SPDYE5 HDAC9 SLC28A1 PKLR ACTL6B NCR3 OTUB1 QARS1 SP140L YLPM1 GSTP1 DSN1 IMPDH2 TM4SF4 HOXD3 DACT1 PIGS ZBTB26 STAU2 CTCFL MMP9 CD248 GLCCI1 NIBAN3 ERCC3 GINM1 ILDR1 TAF2 GPC5 ENGASE TENM2 ERP29 HOMEZ MACROD1 SLC25A26 AGMO PKDCC NFS1 IFNA5 NFE2L1 LRRC49 LYPLAL1 NYAP1 SRCAP CAPN7 SMIM13 PDXP ATF1 FAM180B HIVEP3 PPIL6 C1orf159 GPR161 PNO1 TYW5 CNGB1 SPINT3 UST SEMA4G SLC6A13 HOXC6 MED23 HLA-DMB GRN CARD9 TMEM116 SPAG4 STAR SETD9 AIP SH3PXD2B C1QL1 HIGD1B LRTM1 PHF20 ROMO1 MYL7 USP4 HOXB8 ASIC1 ANKRD54 HIVEP2 UFSP1 KIF18B HECTD4 GDPD3 FAM135A DCAKD MIPOL1 CCDC77 PKD2 ITGA9 BRMS1 ACAD10 PSIP1 MECOM STYXL1 FHOD3 TMEM129 RPS6KB2 BCR BAZ2B GSK3A HOXD8 ZBTB38 STH C3orf62 SESTD1 LOC114841035 ACOT8 THOC1 AK9 LRIG1 CCP110 CAMTA1 H1-4 BCL2L11 BTNL2 CNBD2 BMAL1 NSD3 HLA-DQB1 CRIP3 PRRG4 ATP9A MCTS2 FOXA1 KIAA1755 ZNF7 CLDN14 RIN1 CIB2 DYNLRB1 GPD1 NUDT8 PTPN1 ERBB4 VSTM4 HAUS5 CD164 RSPH6A MAX TRAIP RAB34 WDFY4 ADAMTSL3 GGT1 QPCTL BMERB1 UPF1 SMPD2 CRHR1 NBL1 SLC25A21 COPZ2 GARIN3 FAM186A LARP4 TRPC7 SNF8 ZNF251 IFNA21 LRRC37A IGFLR1 GRWD1 CYREN EVI2A TBX10 MAGI1 STIP1 C8orf74 CAMKV GDF5 SH3BP1 TRAF4 PIK3C2B TRIP6 CERS1 PDE11A CARNS1 IFT43 RPL6 OR13C4 USP14 SLC29A2 TIGD3 RASL11B NCOA4 RDH14 DEPTOR MMP24-AS1-EDEM2 KHDC4 UBE2C DAP3 HOXC5 SPTLC1 SH2D7 SPMIP8 EGFR WHR1 ADAMTS8 NDRG3 ERF FZD2 PDE8B TMEM273 ADAMTS6 GNB2 CREB5 PHF1 CENPK SPRED2 MON1A USB1 AGPS SKAP2 CCDC91 RAPSN AMIGO3 PSENEN SH3PXD2A IFNA7 SLC25A39 HAUS8 UBALD1 TLCD3B CTSA CIC WNT2B TXNDC5 MIER3 DMPK RBM42 GLI4 MAPT THSD4 CCDC88B H1-0 ADCY10 SDHAF4 FTO LETM2 TFPI ARHGAP33 DEDD2 DIP2B SOWAHB HGH1 FGFR1 HSD17B7 CIMAP1C CFAP99 PTPRT MCPH1 RAB2B CDKN2A SKAP1 TRMT112 HSPA1B HRH1 GCAT MFAP3L PHOX2B HLA-DRA TEX19 RORB PCMT1 PMPCA KANSL1 OSR1 EVI5L BPNT1 MFGE8 TRIM65 PAX1 GJC1 HAUS2 TMEM87A KCP SHLD2 CDSN BAD HBEGF CACNA2D3 PRAC2 ACOXL ERBIN EPHB4 RRP8 TMTC2 PPWD1 DCAF6 NR5A1 TPO UBA7 FCHSD1 PTPRCAP ERC2 CDC42BPA L3MBTL3 ALPK3 WDR46 LIN37 ASTN2 NLK UNC119 PSORS1C2 MMP24 TWNK NAA40 SSR2 SLC25A37 FILIP1L USP37 LOXL4 POLR3B UBTF SENP7 MARK3 LIMA1 CABP2 PILRA CUTA TMEM145 EPDR1 VPS52 SYNJ2 CEBPG PEPD VPS39 MED18 TIMM23 GPATCH8 SVIL TNNC2 SACK1C ZCWPW1 ZNF169 MRPL43 MOSPD3 SUPT6H PM20D1 ADM RP1L1 SEMA3A COMMD5 RIC8B FAM171A2 INKA1 ADAMTS15 SIX2 B3GALT4 HMCN2 TRAFD1 LAMB2 FIMP1 MEGF8 AFAP1 TNPO3 MYL12A DSCC1 ZNF747 SMG6 HSPA1A ZNF696 ADAMTSL1 PSORS1C1 ITIH5 HIC1 ID1 IFT70A IDH3A TERF2 HCN3 FBN2 ACTR1A OMG SLC12A9 MAP3K1 FAM222A PLEKHH2 TAF10 PCSK7 ALDOA HAUS4 GON4L IFNA14 TMED5 MSTO1 MEPCE NLN POLD2 MICOS10 AFF1 RHPN1 WNT5A FNDC3B CRIM1 HPR CDKN1B IP6K2 ATP5MC1 TBX18 DXO LRRC75B SNX33 EDNRB DBF4B ATP6V0E2 ZBTB7C DYNC1I1 P4HTM PRMT5 INSR SNAPC4 CFAP263 C2orf69 DDHD2 ARIH2 ERGIC3 CALCRL EVI2B HOXB6 FNBP4 NEK8 RPL23A PLAU TSC22D4 ZFYVE28 ARHGEF2 PCOLCE FAM120B GBX2 HLA-A PAFAH1B3 GCK LIPE LARS2 HTR6 TRIM32 SPPL2C MSH5 HOXB13 CEP128 HPCA SGTB ITGA2B COX8A BLTP2 NOP58 ZAP70 WASHC3 H2AC8 SPECC1 RAN SLC25A20 YY1AP1 STMN4 POP7 C11orf86 ZNF526 HLA-B PLCD3 RBM12 INAVA COTL1 HOXD4 PDZD7 SNX21 ZBTB9 STN1 SMUG1 LGALS1 PRSS54 NTF3 COMT HSPB6 TG OXT HOXB5 HOXB9 GFAP PKD1 SH2B3 DPF2 POLA2 DST AIF1 EMILIN2 HOXB4 HAPLN3 GIGYF1 OR2H2 SIX6 CDHR4 ACBD4 ASB2 LTB WFDC2 SPACA6 WTAP GPR19 PCIF1 PHF20L1 SUPT3H ZAN ZNF319 H2BC5 DALRD3 MMAB HOXD1 L1TD1 PLPP5 SEMA3C SETBP1 GMDS CERS5 PLCB3 DCHS1 CYP27A1 NET1 NT5C1B-RDH14 ZNF438 LRCH1 CYS1 DAZAP2 TIMM23B FOXA3 NDUFV1 WWOX APOLD1 PRDM6 LILRB5 C1orf226 EGR2 VARS1 DMWD CCDC34 FDPS TMEM212 KDM5A COX14 PMFBP1 TLDC2 WDR41 DNAAF19 PRDM5 ACTR2 ADGRA2 SKIC2 IFNA16 LTBP2 ZNF213 DOCK9 RFX4 IP6K1 TANC1 FOXP4 ACP1 GDE1 DLL3 GPR137 VEGFB ALDH1A2 NUP43 IPO8 HM13 TMC5 IMP3 PTHLH NAA25 MMP15 FBXO34 CFAP20 ZNF862 SEC14L4 CCDC43 MICAL1 HOXB3 NF1 CMSS1 CATSPERZ EIF3A TUBAL3 CSNK2A2 ATF6B RNF123 PLTP EPO ATP1B2 B4GAT1 PPP1R9B SERAC1 FBXO46 MICOS10-NBL1 ACHE ZSCAN2 ARHGAP27 SMIM7 GREB1 ZBTB20 IFNA8 AKAP10 PRKAR2A PPP1R3E GANC STK32C QKI TOP1MT ALDH2 CYC1 RBM6 RXFP4 RPL8 RAVER1 MTCL2 PLPPR3 PITPNM1 PTPRQ GMPPB LIMCH1 ASH2L TRIM23 ARMC10 USP19 CHST3 CORO1B BCAR3 PRAG1 STIM2 WIPF1 ETV2 PRR19 PROCA1 LINC02210-CRHR1 PCK1 FAM187A ITCH LRP11 LONRF2 OR6P1 MDH2 THADA FGD2 BMP6 MEIOC HMCN1 RBM23 AJUBA PARPBP MAPKAPK5 MMRN1 TMEM151A MIOS HTR3D SYNGAP1 KLF11 KMT2B MST1R IFNA10 KBTBD4 NOSIP LST1 OPTC SH3GL3 VPS35L RPS18 EFTUD2 BCAT1 DLGAP5 TRMT61A VCAN ZFR ALDOC MRPL51 LRRC57 BRAP ENTR1 H2AZ2 MFHAS1 NCOA7 TACC3 FOXC2 HSPB1 PAX9 QRICH1 RCC1 RBM39 RPS6KA4 DIPK1A LSM1 NDUFS3 FOXO3 PRRG2 BRD2 SPDYE3 SLC2A6 FLI1 UBQLN4 FER1L6 NCKIPSD PPIA JCAD AKR1A1 CDK5RAP3 AGBL3 LDHA RAB42 POLL PTPN11 NFE2 RBM5 SETD7 ATXN2 TRAPPC13 ZBTB16 IFNA17 AKT3 CCDC171 HOXC4 SPACDR ACSBG1 IGIP CAPN3 SPATA46 SLC15A2 PSMD6 C10orf71 KATNA1 SLC12A8 PRR15L SLC5A5 PDGFRA NR6A1 H2BC8 MAP4K4 CEP250 C14orf39 POU2F2 RUSC1 CPNE1 ATG14 SUFU BAG4 HNRNPA1 MYO1D OVCA2 ADAM12 C1GALT1C1L JAKMIP3 BMP7 MSRB3 RSKR ZBTB44 HYAL2 MYO9B FASLG FKBP2 ZNF34 EPHA3 CPAMD8 MYMK CLDN23 CACFD1 ZFP41 MBD6 SDF2 FMNL2 FOXL1 ADAM10 PHACTR4 SPATA25 PILRB GIP LOC112694756 ZBTB12 PPP1R14B MTMR2 COL14A1 H3C6 GLUD1 TNR ADAM11 SOX9 STRA6 KDSR TUSC2 LZTS2 SNAP23 SLBP DCST2 ASH1L PURB DHX38 YPEL3 CYP21A2 ARL17B LY6H ARK2C WNT3 PPP1R35 ZNF250 SETD4 U2AF1L4 CDKN2B ELAPOR2 HSPA1L PROC SHLD3 ARAP3 SNAPC3 ZBTB7B NGFR RELN ICAM3 GDF1 C14orf93 PFDN1 SSR1 ZBTB32 ZNF423 ZNF517 ABCG2 DPH1 NKX2-2 ZSWIM1 COL8A1 UBE2Z CYP11B1 SLC12A5 MPC2 PLEKHM1 TMEM134 INS CNOT9 FBXL13 HOXB7 MGAT4C ATG7 PTBP1 ANO7 TBX6 DLL1 ATXN7L3 TPP1 NEURL2 TNF FAM170B TMPRSS12 NAV3 ESRRA MAIP1 C20orf173 SARAF CELF1 UQCC1 PRDX5 SLC43A3 GALR3 PALD1 CDK2AP2 FAM53B ADCY5 PPP1R7 TBXT ZNF768 AIG1 CSPG4 NSF LATS1 DOC2A NT5C1B PTPMT1 TGFA TMT1A WDR97 RIT1 DCTN2 HP CNFN SMARCD1 SPAG5 TTLL4 ATXN7 ANKRD42 ZNF318 KCNK4 NCAPD2 FAM181A TFR2 ROR2 RREB1 SBF2 IHO1 TMEM54 MAF1 CALML3 BTRC ZSWIM3 TRNAU1AP CCHCR1 TLCD1 SNX11 ZSWIM4 ZNF827 IFNA4 TNXB SLC22A7 SRRT KIZ SOX11 FKBPL DPYSL4 RAB3IL1 CDK6 TRIOBP APLNR GPR152 TMEM140 RIMS2 ZFP36L1
Column: 41467_2026_77419_MOESM27_ESM.xlsx-Sheet1-Unnamed_6

Paper: PMC13677749 (part 1 of 3)
